Paper: PMC3573697
Source: Rummagene, which extracts columns of genes from supplementary tables. Genes are given as human symbols even where the study used another organism, and not in the table's order.

Column: v1.xml-TABLE_2-Gene_1
Genes (5): ANOS1, FGFR1, NSMF, PROK2, WDR11

Column: v1.xml-TABLE_2-Gene_2
Genes (6): ANOS1, FGF8, GNRHR, NSMF, PROKR2, TACR3
